Paper: PMC2886346
Gene lists read by software from the paper's tables and supplementary files (Rummagene). Names were converted to human gene symbols, whatever the organism studied; row order is not kept.

Column: supp_jcb.200912082_JCB_200912082_TableS2.xls-Sheet1-Table_S2_List_of_all_122_kinases_and_phosphatases_that_regulate_the_early_secretory_pathway
Caption: Supplemental Material
Genes (120): PDK4 PINK1 EPHB2 EPHA5 PIP4K2A PTK6 PIK3CG CDK4 RAF1 DCLK2 CSNK1E MAP3K1 CDK16 HIPK4 SCYL1 DUSP23 MAPK4 DAPK2 PIM1 ACP1 MAPK10 TTC33 PTPRT PACSIN1 FES TRIO HK2 CANT1 STK26 MYO3B MST1R WEE1 CDK7 INPP4B RNASEL PDGFRA MAPK9 COQ8B MAP3K12 PFKFB3 MTMR2 DGKG TSSK2 TRRAP EPHA3 DGKQ SPEG RIPK1 ABL1 CKMT1B TLK2 PSPH TSSK3 TTBK2 RYK CSNK1G1 STK31 CDC42BPB SMG1 TAF1 NME5 CKMT2 AKAP14 PRPS1 IPMK PRKAR1B PRKACG NPR2 CSNK1A1 IKBKB SSH1 MAP3K9 NME6 PTPRC ULK1 MERTK PIP4K2C NME7 PPP4R2 STYX PTPRJ HGS PRKCI MAPK8IP3 AURKB KIT PIK3AP1 POMK SYNJ1 BLK AK7 EGFR NUAK2 LRRK1 PGK1 MAPK14 CDK5 BMP2K PIP5K1C PRKCZ PRKCSH CNKSR1 CIT NME4 MAPK1 TNIK PIK3C2B VRK1 MAPK12 PI4KA ROCK2 LTK IRAK2 STYXL1 TBCK PI4KB MAP2K5 ARAF PTPN1 DGKZ

Column: supp_jcb.200912082_JCB_200912082_TableS1.xls-Table-S1-Unnamed_1
Caption: Supplemental Material
Genes (892): MADD DUSP9 PTPN6 CLK3 SMG1 GRK7 G6PC3 HK2 STK38L TXK G6PC1 PPM1G ACP4 DUSP22 TBK1 PINK1 NLK CKMT2 DLG3 ERN2 PIK3C3 PFKFB4 TTN NTRK2 RIOK3 MAPK11 TNK1 COASY STK32C ACP5 BCKDK PIK3C2A CILK1 PTPRF EPHA3 PPP2R5A RIPK1 MFAP3L GAK ZMYND8 AURKC PRKD3 TEX14 NEK2 IRAK4 BCR PPP2R1B ERBB3 MARK4 DOK1 AMHR2 AK9 GUCY2C PRKAR1A MAP3K9 PIM1 MAPK3 PPP1R7 XYLB PTPN2 CDKN3 DUSP7 PPP1R12B PIP4K2C TTC33 PTPN4 PPP2R1A RPS6KA6 PTP4A1 PPEF1 PPM1D PLK1 RYK EPHA5 PASK AK5 CDK6 CAMK2A PRKCI PPM1L PPP1R3C GK2 PHKG2 TRIM24 GALK2 NEK7 PFKFB3 SSH3 PPP2R3A MAPKAPK2 MAP3K13 PMVK GRK2 DCK TNIK AURKB FGFR3 AGK GRK3 GSK3A PTPRT MOS CDK15 PRKCB TRIB3 HCK AURKAIP1 AKAP5 LHPP STK39 MAPK12 PIP5KL1 NME4 MKNK1 ALPL PPP3R2 PPP3CC ALDH18A1 OSR1 WHR1 MUSK MARK1 BMX PRKG1 PXK NME3 LATS2 PTK2 DGKG PPA2 DUSP21 CAMKV ALPI DAPK1 TWF1 GRK6 PTP4A3 WNK4 POMK IPPK PPP1R12A CDK16 CHEK1 MTMR2 GNE CKB NTRK3 MAPK8 MAP3K2 CDK17 ALPK3 PBK CDKN2C PRKAR1B NUAK2 TPTE2 PIK3CG BRAF PTPN5 STK11IP BRD3 CSNK1A1 PKMYT1 MERTK EPHB1 DGKQ LY6G5B IKBKG MAP2K2 PTPN1 ACVR1B BUB1 GRK1 MYLK3 NME6 PTPRS MTMR6 ACP6 STK10 AXL FN3KRP PPP3CB MINK1 ULK2 PTK7 TTBK2 CAMK1 BRD4 G6PC2 PRKCH FBP2 CHEK2 DGKE MAP2K6 CLK4 ENPP2 TRPM7 ETNK1 PHKB MAST4 PAK2 SKP2 PIP5K1B HIPK1 AK7 DYRK1A PDK3 CDK13 PIM2 YES1 ERN1 MAP3K11 DMPK PFKFB1 ADK BLK PPP2CB SCYL2 DUSP2 MAGI3 PHKA1 ROCK2 DCLK2 OCRL MAP3K12 DUSP10 DUSP3 STK11 CDK18 PRKAG1 PPP4C STK32B PPP2CA NME1 PIK3CB SKIC2 RNASEL GCKR INPP5E INSRR PDGFRA RET DUSP19 CDK14 PTPRM SEPHS1 WNK3 PPP1CA TK1 EPM2A THAP12 PIP5K1A RPS6KB1 TSKS DGKA GRK5 STK35 TLK2 PTPRR DUSP14 PPP2R5D PIK3CD PDGFRB FRK TYRO3 JAK3 PTK2B PRKD1 MAP3K8 ITK PTPRN MAP3K7 LAMTOR3 PANK1 PRKCQ WEE1 MAPK6 EPHB2 CAMK2D PTPRD CDC42BPB PIK3R1 LCK PKN1 ALK TEK SRPK3 AKAP11 MARK3 AAK1 CDADC1 COQ8B CALM1 NEK1 PIK3R5 SSH1 CSNK1G1 PTPN23 DUT PPP1CC NAGK PGK1 GRK4 CSF1R CLK2 FLT1 SKAP1 EPHB3 CERK PRKCG PRKACB CSNK1G3 PACSIN2 PRKCZ MAPK8IP2 EPHA1 MAP3K10 PRKAB1 ITPKA INPP5K PTK6 DUSP4 MTM1 MTMR8 UCKL1 EPHA7 PKIG CAMK2G INSR IP6K2 PTPN21 PTPRN2 IPMK CSNK2A2 MTMR1 PPP1R16A IKBKB IRAK1 SH3KBP1 RAF1 EIF2AK1 TNNI3K ACP1 MAPK1 IP6K3 PAK1 RFK TAB1 CDKN1B FGFR2 STK31 EEF2K CIB2 PFKP PLPP3 PTPA IMPA2 CKM PPP3CA MYO3B CMPK1 DCLK3 PPP2R2B SGK1 PACSIN3 INPP4A EPHA2 MFHAS1 INPP5D PKN2 PTPRG VRK2 LMTK2 TRIO NADK PDIK1L TAOK3 FCSK ETNK2 ADCK2 PRKAG2 STRADA KALRN DNAAF10 PANK3 PSPH INPP1 TP53RK PPP1R1B C17orf75 DGKD PDP2 MAST3 MTMR7 PANK2 FES PRKAR2B DUSP15 PRKG2 CTDP1 PTPRK CAMKK1 PPP3R1 PKN3 ILKAP MAP3K14 STK25 PPEF2 FER DUSP11 EPHB6 SIK2 DYRK3 MAPK10 CDC42SE2 PRKCD PSKH1 STYK1 CIB3 PLPP2 ROCK1 PICK1 MAP3K4 RPS6KA5 DLG4 PRKX TRIB2 TGFBR1 DGKH MAPK13 SGPP1 MAPK7 CDC14B AKAP10 VRK1 PTPRC PDK4 ACVRL1 ATM PPP6C PPP4R2 IMPA1 BMPR1B NRGN RPRD1A MATK PTPRZ1 SYK PTPN18 PHKG1 GUCY2F PAK4 HK1 PTPDC1 CHKB KSR2 ACYP2 CDC14A BUB1B MAP3K6 LTK PPP1R10 ILK TSSK3 DDR1 PFKFB2 AKAP7 RIPK4 PPP4R1 CDKN1C DUSP1 AK1 CDK20 PTPN11 MVK PDXK PAPSS1 ITPKC GK HUNK MAPK9 FLT4 ULK4 AK3 CIT EPHB4 CDK8 HACD2 SRC PLK4 STK24 ATR MYLK2 PPP1R2 SCGB2A1 STYXL1 PIK3AP1 KIT MYLK SPDYA BMPR2 BTK STYX AK2 PIK3R3 STK4 MAP3K3 MAPKAP1 SCYL3 CDKL2 CAMK1G SPHK2 SPHK1 UCK1 AKT2 HIPK2 DYRK1B PI4K2A TRIB1 SEPHS2 PDP1 PIK3R4 CSNK1A1L PPA1 JAK1 PRPS2 PTPRO EPHA8 EPHA4 PPP1R1A PPM1F MTMR4 SLK UGP2 FGFR1 PRKDC MLKL TGFBR2 CSK PTPN12 CDKL5 TESK2 NEK4 CAMK4 PGK2 PNCK TEC RNGTT PI4KA PTEN PDK1 SRPK1 DYRK4 ITPK1 FASTK PCM1 PPP2R3B KHK PPP2R5B INPP4B CDK2 PPM1B PLPP1 CDKL1 STRADB STK38 TWF2 AURKA BRD2 STK36 PRPS1 MAP3K5 TRAF3IP3 MASTL CDK11B ITPKB NTRK1 STK40 PKLR MAP2K7 MELK TRPM6 ROR1 RIOK2 MAP4K4 ERBB4 PIP4K2B CNKSR1 CRIM1 CANT1 CDKN2B TAB2 TLK1 CAMK2B BRSK1 PPP1R11 PPP1R8 MAP4K2 TPK1 PPP2R5C ACVR2B TESK1 BEGAIN PIK3C2G CNKSR3 CDK4 BRDT DTYMK PPP2R5E MTOR RPS6KA4 INPP5J SRPK2 STK16 PPP1R2C EIF2AK2 FBP1 MINPP1 AKAP12 ACVR1C CDK9 PKM MARCKS PTPN22 AKAP6 SPEG NME2 PRKACG MRC2 PANK4 CDC42BPA TAF1 CDKL3 PIK3R2 PRP4K ACP3 DUSP12 PTPRU SGK2 PRKRA FGR CDK7 GUK1 NEK8 MAPK8IP1 PTPN9 PRKCE SHPK PTPRB CSNK1D SGK3 CDK5 TBCK CSNK1E AKAP4 DYRK2 FN3K DGKZ GUCY2D SRMS RPS6KA1 IRAK3 PTPRJ TK2 TPTE IRAK2 STK26 LRRK1 PAK6 PRKCSH MAP2K5 HSPB8 AKAP9 SYNJ1 CDKN2D CALM2 ALPG CSNK2B TRRAP PHOSPHO1 MAK MAPK15 PPP5C PIK3C2B DGUOK MYO3A PDK2 RPS6KL1 SNRK ENPP3 ABL1 IP6K1 CSNK2A1 PPP1CB PTPN13 STK3 FLT3 CDK10 EIF2AK3 CDK12 GALK1 ARAF IKBKE ALPK2 PI4KB PPM1A ANKK1 ACVR2A ROS1 NME7 MAPK14 DUSP16 PI4K2B TIE1 PTPN7 CASK ELP1 ITPA MET STK33 NRBP1 CDKN2A DUSP18 FLT3LG CALM3 HIPK4 MST1R INPPL1 MAPKAPK5 PFKL MAP3K20 NPR2 TRIM28 PAK3 DUSP26 PPM1E ACVR1 AKT3 LATS1 PLK2 CAMK1D PTPRH AKAP1 SCYL1 DUSP23 MAP2K3 NUAK1 PRKACA TSSK4 PRKAA2 FYN PIK3CA ENPP1 CAMKK2 COQ8A ACP2 RIPK3 CHUK RBKS NPR1 MAP2K1 PPP2R2C PRKAR2A TRIM33 DAPK3 HK3 PLK3 LIMK1 PHKA2 MAST2 BMPR1A PTPN14 ALPP CSNK1G2 ZC3HC1 NEK6 ULK1 DLG1 RPS6KA3 GCK PNKP LYN PTPRA RPS6KB2 MAP4K1 PFKM PTPRE PRKAA1 AKT1 DUSP5 MKNK2 JAK2 DUSP6 INPP5F PPP2R2A HACD1 TKFC STK17A VRK3 PALM2AKAP2 EGFR ERF HIPK3 PKIA GKAP1 TAOK2 ARAP3 NEK3 ENPP5 WNK2 ZAP70 RPS6KC1 AK8 CHKA TSSK2 MARK2 PAK5 NEK9 DCLK1 PDPK1 MAPK8IP3 DAPK2 TNK2 PRKAB2 PTPN3 RPS6KA2 MAPK4 DBF4 MAP4K5 CAVIN3 MAP3K1 UHMK1 PLPPR2 IGF1R ABL2 AKAP14 PRKCA PPP1R3D BMP2K MAP4K3 WNK1 ADCK1 AKAP3 DDR2 DGKB TSSK6 ADCK5 BRSK2 PACSIN1 RIPK2 INPP5A CDC7 CKMT1B PTP4A2 NEK10 STK17B TAF1L RIOK1 NEK11 PIP5K1C TYK2 SYNJ2 DUSP8 GSK3B ROR2 NME5 MAP2K4 TTK KDR PSKH2 MAPKAPK3 CLK1 PAPSS2 AKAP8L ASB10 PRKAG3 CDKN1A CDK3 PRKD2 HGS AKAP8 PIP4K2A ERBB2 DGKI HASPIN PKIB FGFR4 UCK2 TMEM11 LIMK2 CDK5R1 IQCH
